Paper: PMC13655809
Source: Rummagene, which extracts columns of genes from supplementary tables. Genes are given as human symbols even where the study used another organism, and not in the table's order.

Column: jtd-18-9-1028-supplementary.pdf-0-Genes
Genes (43): ADM2, ALDH18A1, B3GNT3, BIRC5, CBLC, CCNB1, CDC20, CDCA8, COL10A1, CTHRC1, EFNA4, ETV4, EZH2, FUT2, GOLM1, IQGAP3, KIF20A, LGR4, MANF, NME1, OCIAD2, PAFAH1B3, PAICS, PDIA4, PLK1, PLPP2, PPP1R14B, PYCR1, RCC1, RMI2, SACK1A, SAPCD2, SFXN1, SPAG4, SPP1, SPTBN2, TEDC2, TMEM177, TMEM184A, TOP2A, UBE2C, UBE2T, ZWINT

Column: jtd-18-9-1028-supplementary.pdf-1-SPAG5
Genes (46): ANLN, ASF1B, ATIC, AURKB, CCNB2, CDC6, CEP55, DLGAP5, EFNA3, EPN3, FERMT1, FKBP11, FLAD1, GINS1, GPT2, HJURP, HMGB3, IGSF9, KAT2A, KDELR3, KIF26B, KIF2C, KIF4A, MDK, MELK, MMP11, MSTO1, MYBL2, NEK2, NPM3, NUF2, ORC6, PLEKHN1, PPAT, PSAT1, RECQL4, RRM2, SFXN4, SLC25A10, SLC50A1, SRPK1, TIMCC, TK1, TMPRSS4, TPX2, UHRF1

Column: jtd-18-9-1028-supplementary.pdf-2-EEF1AKMT4
Genes (46): ARHGEF39, BUB1B, CBX8, CCT3, CDC25C, CDC45, CDCA3, CDCA5, CDT1, CENPF, CNOT11, CRABP2, E2F8, EXO1, FOXM1, GGCT, GINS2, GTSE1, H2BC5, HMMR, IQANK1, KIF11, KIF18B, MARCKSL1, MEX3A, MKI67, MYO19, NARF, NLN, P3H4, PLEK2, POLR2H, PSMG3, SAMD10, SERINC2, SKA3, SLC25A39, SLC2A1, SLC35F2, SPC24, STIL, STX1A, TOP6BL, TRAF4, TROAP, UQCC2

Column: jtd-18-9-1028-supplementary.pdf-3-CCNA2
Genes (46): ARHGEF16, ASPM, AURKA, B4GALT2, BZW2, C1QTNF6, CCDC167, CDCA7, CDKN3, CENPA, CENPU, CHAF1B, DBNDD1, DEPDC1B, EPCAM, ERCC6L, ERO1A, GAPDH, GJB2, GNL3, HROB, HS6ST2, JPT1, KIFC1, MCM4, MYO7A, NCAPH, NDC80, NECTIN4, OTX1, PBK, PCLAF, PDCD2L, PKMYT1, PTTG1, RASAL1, RHBDL2, SHMT2, SLC52A2, SSR4, TMEM182, TNFRSF21, TONSL, TRAP1, UNC5CL, XRCC2

Column: jtd-18-9-1028-supplementary.pdf-4-DCAF13
Genes (46): AGMAT, CCNE1, CCNF, CDCA2, CHEK1, CKAP2L, COL1A1, DEPDC1, DKC1, DNA2, DONSON, DUS1L, E2F3, ECT2, EPHA10, FAM111B, FIRRM, GALNT7, GPRIN1, HMGA1, HSPE1, KHDC4, KIF14, KNTC1, KPNA2, MCM10, METTL1, MRM1, NCAPG, ORC1, PHKA1, PHLDA2, POLE2, PRDX4, RCCD1, RPP40, SIX4, SLC39A11, SNRPE, SOX4, SPATS2, TFB2M, TIMP1, TLCD1, TRAIP, TTK

Column: jtd-18-9-1028-supplementary.pdf-5-BUB1
Genes (46): ADCK5, ALG3, BOP1, CDK1, DECR2, DTYMK, ESPL1, FANCA, FEN1, FRMD5, GFUS, GREM1, HELLS, HMBS, HSH2D, HSPD1, IRAK1, JPT2, KIF15, KIF22, LMNB1, MAD2L1, NME4, P2RY6, PC, PDK1, PIMREG, PKP3, PROM2, PTPRH, RAB26, RAD51, RAD54L, RBBP8NL, RUSC1, SGO1, SHCBP1, SKA1, SLC7A5, SPC25, SYNJ2, TIMELESS, TRIP13, TSACC, TXNDC17, VARS1

Column: jtd-18-9-1028-supplementary.pdf-6-LDHA
Genes (46): AP1S1, BLM, BRIP1, BYSL, CCN4, CENPI, CENPM, CILP2, CKS1B, COL3A1, CST1, E2F2, EME1, ENO1, FANCD2, FANCI, FOXP3, HGH1, IKBKE, INAVA, KCNN4, KIF23, KNL1, KRT80, LAD1, MARVELD3, MMP1, PAK1, POC1A, POLG2, PPIF, PTGES, PYCR3, RALGPS2, RFC4, RHBDL1, SLC5A6, STYK1, SYT7, TACC3, TMED3, TMEM79, VMP1, WNT3, XPR1, ZNF692

Column: jtd-18-9-1028-supplementary.pdf-7-CYP27B1
Genes (46): ABCC3, ABHD11, ADAMTS14, ATAD3A, BCL2L15, BMP8A, BRIX1, C5orf34, CDC25A, CELSR3, CENPK, CHTF18, CLSPN, CNFN, CXCL13, CYP24A1, DTL, ESCO2, EXOSC5, F12, FIGNL1, GCNT3, GYG2, H2AX, HDHD3, HNF4G, IL36R, MIS18A, MMP12, NEIL3, P4HA3, PFKP, PGM2L1, PITX1, POLQ, PUS7, SACK1D, SEMA4B, ST14, TDRKH, TFAP2A, TPBG, TWNK, XDH, YDJC, ZNF239

Column: jtd-18-9-1028-supplementary.pdf-8-RGS17
Genes (46): ADAM28, ADAM8, ANKRD22, ARHGAP40, ATAD2, BAIAP2L1, BCL9, BICDL1, BLACAT1, C2CD4A, CENPE, CHEK2, COL11A1, CP, CPNE7, CREB3L4, DBF4, FBXO32, FHL2, GMDS, GMNN, GRHL3, ITGA11, LARGE2, MCM6, MROH6, MTHFD2, NCAPG2, PLK4, PODXL2, PPP1R14D, RAC3, RAD51AP1, SALL4, SLC2A5, SPDEF, STEAP1, STK39, TFR2, THBS2, TICRR, TMEM132A, TNFRSF18, TTYH3, TUBG1, ZC3HAV1L

Column: jtd-18-9-1028-supplementary.pdf-9-PARPBP
Genes (46): ABCA12, ADAM12, ARHGAP11A, ATAD3B, ATAT1, BHLHA15, C2CD4D, CCT5, CEACAM1, CENPH, CPXM1, DDX11, DERL3, DNAJC12, DNAJC22, ENTPD8, FAP, FUT3, GALNT14, GINS4, GNPNAT1, GRTP1, HCN3, IGFBP3, ITPKA, LAGE3, LSR, MB, MEST, MNX1, NMU, PABPC1L, PLXNB3, PPP1R35, PRR11, RAB19, RHOV, RHPN1, RPL39L, SERPINH1, SLC17A9, SLFN13, SMPDL3B, SULF1, WDHD1, WDR62

Column: jtd-18-9-1028-supplementary.pdf-10-ZNF217
Genes (46): ACY3, AUNIP, BARX2, BIK, CABLES2, CCDC34, CCNO, CCNP, CDCA4, CERCAM, CHPF, COL5A1, COL5A2, COXFA4L3, FBXO41, FUT8, GOLGA7B, H1-0, HASPIN, KLHL17, LRRC20, MCM2, MESP1, MICALL2, NGEF, NQO1, NSMF, NUP155, PAQR4, PIF1, PRR36, RUNX2, SBK1, SIX1, SLC26A6, SMIM22, SOX12, SRD5A1, STRA6, TBX15, THY1, TNFRSF25, WFDC3, ZDHHC9, ZP3, ZYG11A

Column: jtd-18-9-1028-supplementary.pdf-11-SLC22A18
Genes (46): AK4, ARHGEF19, B4GALNT4, BAIAP2L2, BEAN1, CA9, CABYR, CARD14, CDH3, CGREF1, CIP2A, DSCC1, DTX2, EGLN3, EPHB2, EPHX4, GAREM2, GSDMB, H2AC13, IER5L, IL23A, IRF7, ITM2C, KRT8, LAPTM4B, LGSN, MCIDAS, MCM7, MMP13, MMP17, MMP9, NET1, NUDT8, OVOL1, PODNL1, PTGFRN, RACGAP1, RTN4RL2, SCG5, SLC29A4, SPINK1, SYT12, TMEM63C, TMT1B, TTC39C, UBE2S

Column: jtd-18-9-1028-supplementary.pdf-12-EPOP
Genes (46): ADAMTS16, ADGRF4, ADGRG1, AKR7A3, ATP10B, B3GNT6, CBX2, CDK5RAP3, CHRNA5, COMP, DBN1, DCST2, DNMT3B, DNTTIP1, DSP, EEF1A2, FA2H, FCRL5, HES6, HPDL, HTR3A, IL4I1, JSRP1, KIFC2, KISS1R, KPNA7, KRT18, LGI2, LYPD1, MANEAL, MYEOV, PANX2, PLAU, RAMP1, RNF207, SACK1H, SRD5A3, SRPK3, SYNGR3, TMEM156, TMEM45B, TMEM52, TMPRSS11E, TRIM46, TSKU, VPREB3

Column: jtd-18-9-1028-supplementary.pdf-13-H3C10
Genes (46): ALDH3B2, ANO9, AOC1, ASPHD1, ATP6V1C2, BMAL2, CAPN12, CARD11, CDH24, CEACAM5, COL7A1, DDIT4L, DEPTOR, DIO2, E2F7, EIF4EBP1, EPHX3, ESPN, FAM178B, GPR84, H4C12, IGLL5, KRTAP5-1, KRTCAP3, LYPD3, MAP7D2, MELTF, MZB1, NALF2, NECTIN1, NICOL1, PDGFRL, PLEKHG6, PLPP4, POSTN, PROC, RCN3, RCOR2, SLC39A4, SLC7A11, SRCIN1, STK32A, THEM5, TOX3, UGDH, YBX2

Column: jtd-18-9-1028-supplementary.pdf-14-MX2
Genes (46): ADAMDEC1, ADAMTS12, CAMK2N2, CAPN5, CD79A, CENPW, CKMT1A, CLDN3, CLDN4, CLPSL2, COL17A1, E2F1, ERFE, FEZF1, FKBP10, FOXA3, FOXO6, H4C8, HSF4, IGFL2, KCNQ3, KRT16, MESP2, MFAP2, MTMR11, MUC20, MUC3A, NETO2, NFE2L3, NHS, PITX2, PRAME, RASGEF1A, REEP6, S100A2, SGPP2, SLC6A8, SMKR1, SMOX, SRPX2, STRIP2, SUGCT, TESMIN, TNFSF11, TRIM31, XKRX

Column: jtd-18-9-1028-supplementary.pdf-15-PLOD2
Genes (46): ADSS1, AGR2, AIM2, APOBEC3B, CD19, CDKN2A, CKMT1B, COCH, CST2, CT83, DIRAS1, DOK5, DSG2, EGF, FNDC1, FNDC4, GLB1L2, GSDMC, H2AC8, H2BC8, H2BC9, HAVCR1, HHIPL2, HILPDA, IGF2BP3, KRT15, KRTAP4-1, LOXL2, MIOX, NOXA1, NXPH4, PAEP, PAX9, PCP4, PGLYRP4, PLAAT1, PLEKHA6, POU2AF1, PRSS22, S100P, SFN, SLC16A3, SYCE3, TAS1R3, TMEM171, TNFRSF17

Column: jtd-18-9-1028-supplementary.pdf-16-C11orf86
Genes (46): AHNAK2, APBA2, BARX1, CLDN10, COL1A2, CTSV, CXCL14, DUSP9, ENTPD2, FDCSP, FGL1, FOXA1, FUT6, GALNT6, GPR35, GPR37, H1-4, H2BC4, HGD, HOXC13, IBSP, IL37, LCN2, LEMD1, LRRC15, MMP3, MUC13, MXRA5, NPW, PMAIP1, PTK6, QPCT, RAB15, RNF183, SEZ6L2, SIX2, SLC16A9, SLC44A5, SPINK2, SPOCK1, TCN1, TDRD5, TNS4, VCAN, VIL1, WDR86

Column: jtd-18-9-1028-supplementary.pdf-17-SLC16A14
Genes (45): ABCA4, AKR1B10, BASP1, BPIFA2, CEMIP, CILP, CR2, CST4, DLL3, DLX3, DMRTA2, DUSP4, ECEL1, GAL, GJB6, GLB1L3, GPX2, GRIN2D, HCAR1, HORMAD1, HOXC11, HOXC9, IGFBPL1, IL20RB, IL36RN, LY6D, MMP10, MUC16, MUC4, NRK, PKIB, PLA2G4A, PPP2R2C, PRRX2, SPTB, TESC, TFF1, TMEM59L, TRPM8, TUBB2B, TWIST1, UCHL1, UPK3A, WFDC10B, WFDC2

Column: jtd-18-9-1028-supplementary.pdf-18-SCUBE3
Genes (46): ACHE, AKR1B15, CD24, CDH17, CEACAM7, CIT, CNGA3, COL9A2, CRABP1, EDN2, ENO3, FGB, FOXI3, GCLC, GJB3, GNG4, H2AC25, HKDC1, HOXB13, HOXB7, HOXB9, HOXC10, INHA, ITGB4, KCNE4, KCNK5, KRT6A, KRT81, LY6K, MUC21, MUC5B, NCCRP1, PGGHG, PRSS2, PRSS3, SERPINB5, SLC4A11, SLC7A10, SMIM24, SMIM31, SP5, SPRR1B, SPTSSB, ST6GALNAC1, TNNT1, UGT8

Column: jtd-18-9-1028-supplementary.pdf-19-BRDT
Genes (46): ADGRF1, AGT, ANGPT4, ANGPTL4, BPIFA1, BPIFB2, CALCA, CCL19, CCL20, CD300LG, CDA, CLDN6, CLDN9, CPS1, CRLF1, CSAG1, ERN2, GFRA3, GPM6A, HABP2, IVL, KIF1A, KLK6, KRT17, MAGEA3, MAGEA6, MMP7, MS4A1, MSMB, MYBPH, NMNAT2, NT5E, PCSK1N, RS1, SAA1, SERTM1, SH3GL3, SLC6A4, SMOC1, SYT13, TFF2, TFPI2, TM4SF4, VSIG1, VSTM2L, VTCN1

Column: jtd-18-9-1028-supplementary.pdf-20-CD5L
Genes (46): ANGPTL7, C10orf67, C20orf202, CA4, CCDC141, CCM2L, CHRM1, CLEC3B, CNTN6, ECSCR, EDNRB, FABP4, FAM107A, FREM3, GPD1, GRIA1, GYPE, HBA1, ITLN2, JPH4, KANK3, KCNA4, LGI3, LIMS2, MYOC, MYZAP, NCKAP5, NECAB1, ODAM, OTC, OTUD1, OVCH1, PTPRQ, RAMP2, RSPO1, RTKN2, RXFP1, SCUBE1, SGCG, SPAAR, ST8SIA6, STX11, STXBP6, TAL1, TEK, WNT3A

Column: jtd-18-9-1028-supplementary.pdf-21-CCDC85A
Genes (46): ACADL, ACTN2, ACVRL1, ADAMTS8, ADCY8, ADRA1A, AGER, ALKAL2, ANKRD1, ARHGAP6, ASPA, BTNL9, CAV1, CD101, CLEC1A, CTXND1, EMP2, EPAS1, FGF10, FGFBP2, FHL1, FOXF1, GPIHBP1, GRIK4, HSPA12B, HTR3C, JAM2, LDB2, LIN7A, NMUR1, NOVA2, OVCH2, PECAM1, PRX, RAMP3, RGCC, ROBO4, S1PR1, SEMA3G, SIRPB1, SLC19A3, SPOCK2, TCF21, TMEM100, UPK3B, USHBP1

Column: jtd-18-9-1028-supplementary.pdf-22-MASP1
Genes (46): ABCA8, ADGRE3, ADRB2, ARHGEF15, ARHGEF26, CALCRL, CAVIN2, CDH5, CLIC5, CYYR1, DCC, EMCN, FAM110D, FCN3, FEZ1, FGD5, FHL5, FMO2, FRMD3, GCOM1, GPR146, GRK5, GSTM5, HIGD1B, IQSEC3, KCNT2, LRRC2, LRRN3, LYVE1, MCEMP1, MGAT3, MYCT1, NXPH3, PALM2AKAP2, PDLIM2, PLAC9, PRKG2, PTPN21, RASIP1, RBP2, SEMA6A, SH2D3C, SOX17, SOX7, TNR, WWC2

Column: jtd-18-9-1028-supplementary.pdf-23-GIMAP8
Genes (46): ACKR4, AGRP, ALAS2, ANGPTL1, ARC, C14orf132, CD36, CDO1, CLEC14A, CLEC4M, CMTM2, DNASE1L3, DPEP2, EFCC1, ENTREP1, ERG, FPR2, GDF10, GP9, GPA33, HBA2, IGSF10, INMT, KIF17, LRRC36, NLRC4, PHACTR1, PRKCE, PTPRB, SBSPON, SCN4B, SIGLEC11, SLC39A8, SMAD6, SOSTDC1, STARD13, STARD8, TENT5B, TGFBR3, TGM1, THSD1, TNNC1, TRHDE, TUBB1, VEGFD, VIPR1

Column: jtd-18-9-1028-supplementary.pdf-24-PTCRA
Genes (46): ADAMTSL3, ADGRE1, ADRB1, ANOS1, AOC3, ART4, C13orf46, CASQ2, CAT, CLDN18, CLDN5, COL6A6, COLEC10, CPB2, CSRNP1, CXCR2, CYP1A2, DACH1, F11, FOLR3, GIMAP1, GIMAP6, GLDN, GLIPR2, HBB, HHIP, HSPB6, KL, LMO2, LRRC32, MMRN2, MPIG6B, NPR1, PI16, PKNOX2, PLCL1, RHOJ, RSPO2, SEMA5A, SLC14A1, SLIT2, SNX22, SYNC, TAMALIN, TCEAL2, TMEM88

Column: jtd-18-9-1028-supplementary.pdf-25-SULT1C4
Genes (46): ABCG2, ABI3BP, ADH1B, ADPRH, AFF3, ARHGAP31, C1QTNF7, CAMP, CAVIN1, CD93, CGNL1, CIMAP1C, CORO2B, COX4I2, COX7A1, DENND3, DES, DKK2, DNASE2B, FAM162B, FXYD6, GHR, GYPC, HBEGF, IL3RA, MME, PALMD, PEAR1, PIP5K1B, PLA2G4F, PNPLA6, PRSS35, RADIL, RAI2, RAPGEF4, RASGRP4, SASH1, SESN1, SPRYD7, ST6GALNAC3, THBD, TIE1, TNXB, VEPH1, VSIR, ZNF366

Column: jtd-18-9-1028-supplementary.pdf-26-TRPV2
Genes (46): ANGPT1, ANXA8L1, BCHE, BDNF, CAV2, CCL23, CPED1, CXCR1, ESAM, FAM124B, FGF2, FGR, FLI1, GFOD1, GPBAR1, GPM6B, GPX3, GUCY1A2, HEG1, HSPB3, INKA2, KANK2, KCNAB1, LAMP3, LGI4, LHFPL6, LMCD1, LTBP4, MAMDC2, MFAP3L, NIM1K, PEAK1, PKHD1L1, RXRG, SELP, SLC5A9, SLIT3, SPN, SPTBN1, ST6GALNAC5, SYNM, TBX3, TMEM204, TNS1, TSPAN18, ZNF423

Column: jtd-18-9-1028-supplementary.pdf-27-ADARB1
Genes (46): ADCY4, ADTRP, ATP1A2, BCL6B, BMPER, C1QTNF2, C8B, CBX7, CD300C, CD52, CRYAB, DAPK2, DUOX1, ELAPOR2, F8, FFAR4, FGFR4, HPSE2, INPP5K, JCAD, KLF6, LILRA5, MFNG, MS4A7, NOTCH4, P2RY1, PDZD2, PPP1R15A, PRAM1, PTH1R, RAB40A, RCAN1, RETN, RILPL2, SCN7A, SEMA6D, SEPTIN4, SFTPC, SLC27A6, SNRK, STX12, SYNE3, TACC1, TMT1A, TRIM58, WFS1

Column: jtd-18-9-1028-supplementary.pdf-28-AFAP1L1
Genes (46): ADAMTS1, AGTPBP1, AVPR2, C1orf162, CASKIN2, CASS4, CCBE1, CNRIP1, CNTFR, DOCK4, ECRG4, ENTREP2, FAM13C, GIMAP7, HMGCLL1, HPS5, IL17D, IL33R, ITGA8, ITIH5, ITM2A, KCNA5, KRT4, KRT79, MFAP4, MSR1, MSRB3, MYL9, NDST1, NKAPL, OLR1, OSCAR, PCDHGB7, PDE5A, PLPP3, PREX2, QKI, RECK, RNF144B, S100A3, S1PR4, SFRP5, SH3GL2, SLCO1A2, VWF, WASF3

Column: jtd-18-9-1028-supplementary.pdf-29-TBX4
Genes (46): ABHD6, AGTR1, AGTR2, AMOTL1, CCN5, CD34, CFD, CRTAC1, DENND2A, DLC1, EDN3, EML1, ENG, FILIP1, GAS6, GPER1, KCNK3, KIF1C, LDLR, LEPR, LGALSL, LILRA1, LRP2BP, MARCO, MEFV, MMRN1, MYADM, NHSL1, PCOLCE2, PHACTR2, PPM1F, PPP1R14A, RANBP3L, REM1, RNF182, SEC14L3, SERINC1, SNCA, SPARCL1, SSTR1, SYNPO, SYNPO2, TGFBR2, WIF1, WNT7A, ZBED2

Column: jtd-18-9-1028-supplementary.pdf-30-TMEM273
Genes (46): ACE, ACP5, ACSS3, ADGRL2, ADRA1D, ANKRD29, BMPR2, C5AR1, CCDC69, CDH13, DOK2, FERMT2, FIBIN, FRY, GKN2, GMFG, GNAQ, GPR17, HACD4, HSD17B6, HSPB8, HYAL2, IL33, ITPRIP, KLF4, LHFPL3, MDGA1, MTMR10, PCDH12, PDE2A, PDK4, RASGEF1B, ROR1, SLC1A1, SOX5, STARD9, SVEP1, SYN2, SYNDIG1L, TBX2, TINCR, TLR4, TMEM47, TMOD1, VSIG4, WFDC1

Column: jtd-18-9-1028-supplementary.pdf-31-RSPO4
Genes (46): ABCA9, ACOXL, ADAMTSL4, ANXA3, AQP4, CAB39L, CALCOCO1, CSF3, CTNNAL1, DIPK2B, FABP5, FBLN5, FRMD4A, FZD4, GAB1, GATA6, GSTA3, HLA-E, ICAM2, IQCN, ITLN1, JAML, JDP2, KIAA0040, KLF9, NDRG4, NOS1, NXF3, OLFML1, PCDH9, PDE1B, PEBP4, PGM5, PID1, PRICKLE2, RASGRF1, RBMS3, SCN1A, SCN2B, SEC14L6, SGCA, TMEM139, TMEM150B, TOM1L2, TPRG1, VAMP2

Column: jtd-18-9-1028-supplementary.pdf-32-RRAS
Genes (46): A2M, AHNAK, ANKRD33B, ARHGAP24, CCRL2, CFL2, CHRDL1, CLEC12A, CSRP1, CYBRD1, DIXDC1, DNAAF9, DPYSL2, DUOXA1, ERBB4, GATA2, GIMAP4, GIPC2, GPC3, ID4, ITPRID2, KLF13, KLF2, LMOD1, MRC1, NEGR1, NRG1, NTNG1, OGN, PCDH17, PLA2G1B, PRKCH, PRKG1, RASL12, RBMS2, RBP4, SCARA5, SH2D1B, SHC3, SLC11A1, SRPX, STAC, TIMP3, TNFSF12, TPPP3, ZEB2

Column: jtd-18-9-1028-supplementary.pdf-33-NKD1
Genes (46): AARD, ALOX5, ALOX5AP, ARHGAP44, ARHGEF6, BMX, CACNA2D2, CD300LF, CTIF, CYRIA, F10, FAM167B, FAM241A, GNG11, GPR4, HYAL1, IHH, IL5RA, IL7R, JUND, KCNJ5, LATS2, LPL, MS4A15, MT1M, MTARC2, MVB12B, MYOCD, NCF2, NEBL, NRN1, PHOSPHO1, PRKCQ, PTGER4, REEP1, RTN1, SECISBP2L, SLC46A2, SOBP, SOCS2, SORBS1, TLR8, UBASH3B, UBL3, ZEB1, ZNF106

Column: jtd-18-9-1028-supplementary.pdf-34-MS4A2
Genes (46): ARAP3, ARRB1, ATP1B2, C1orf198, CA3, CYP27A1, CYP4B1, DEFA3, EXOC3L1, FGFR2, GGTA1, HOXA5, INKA1, KHDRBS2, LIMCH1, LRRC18, MAPK4, NEXN, NTN4, P2RY14, P3H2, PDLIM1, PILRA, PLSCR4, PPBP, PRICKLE1, PROS1, RADX, RNF122, SCIMP, SELPLG, SERPING1, SHROOM4, SIDT2, SLC25A25, SLC27A3, SLC7A7, SMAD9, SMTNL2, ST6GALNAC2, TM6SF1, TMEM220, TNS2, TOX2, ZBTB16, ZFYVE9

Column: jtd-18-9-1028-supplementary.pdf-35-ARL13B
Genes (46): ABCG1, ACACB, ACKR1, ARHGAP18, CCDC50, CD33, CFAP161, CLIC3, CRIM1, CYGB, DCSTAMP, EFEMP1, EIF4E3, EPB41L2, FAM167A, FCGR3B, FRMD4B, GALNT18, GJA4, GJA5, LEFTY2, LRRK2, LSAMP, MOCS1, MYO7B, MYOZ1, N4BP2L1, NEDD9, NOSTRIN, NPR3, PAPSS2, PCYOX1, PCYT1B, PF4, PLEKHO2, PPARGC1B, PPP4R4, PTGIR, PTPRM, RIPOR1, SCAI, SLC16A11, SOX18, TBX5, TLL1, TSPAN7

Column: jtd-18-9-1028-supplementary.pdf-36-UTRN
Genes (46): ADGRL4, AKAP7, APBB1, APOBR, APOLD1, BST1, BTK, C1orf115, CA2, CD302, CD83, CEACAM21, CLEC4E, COL6A5, COLEC12, FBP1, FOSB, GJC2, HK3, HPCAL1, KAT2B, LIFR, LILRB3, LMO7, MITF, MMP19, MRAS, NDRG2, NHSL2, NPNT, PCDHGC3, PLA2G5, PLLP, PRG4, RFLNB, ROBO2, S100A12, SELENOP, SH3BP5, SHANK3, SLC44A2, SORBS3, SPI1, STOM, SUSD2, TTC28

Column: jtd-18-9-1028-supplementary.pdf-37-PLCE1
Genes (46): ABCA3, ADAMTS15, ADGRE5, C11orf96, CCND2, CRY2, CST5, DOCK11, EDN1, EGR2, FCN1, FLRT3, FLVCR2, FPR1, GADD45B, GPRIN2, HSD17B4, HSPB7, KLB, LRRC8C, MAP3K3, MFSD2A, MYH10, MYH11, MYRF, NES, NR4A3, NTRK2, PAQR5, PDGFB, PHLDB2, PKIG, PMP22, PTPN1, RFX2, RHEX, SEPTIN10, SFTPD, SH3BGRL, SLC12A4, SLC15A2, SLC15A3, STON1, ZBTB4, ZBTB47, ZNF385B

Column: jtd-18-9-1028-supplementary.pdf-38-TTLL7
Genes (46): ABCA6, ABLIM3, ALDH2, ANKS1A, APOL3, BMP2, C1QA, C1orf87, CTDSPL, CYS1, FLT4, IL20RA, INSYN1, KCNJ8, KCTD12, KIF26A, LAMC3, LPXN, MAFF, MAOB, MEIS1, MINDY2, MS4A14, MSMO1, MTURN, NATD1, NEK7, NFIX, PCSK9, PPARG, PTGDS, PTGFR, RILP, SAMHD1, SCD5, SCGB1A1, SLC51B, SLCO2A1, SMAD7, SPRING1, TNFSF13, TPPP, TUBB6, TYROBP, VIM, WFDC12

Column: jtd-18-9-1028-supplementary.pdf-39-FGD3
Genes (46): ABCB1, APH1B, ARAP2, ARHGEF37, ASGR1, ATOH8, CATSPERD, CFAP210, CLDN11, DNAJB4, FRAS1, GALNT13, GFRA1, GIPC3, GPC5, HOATZ, HRCT1, IL34, KAZN, KMO, LILRA6, LMTK1, LY86, NUPR1, OSBPL6, PACRG, PDE1C, PIK3R1, PPFIBP1, PREX1, RAB11FIP1, RETREG1, RGS22, S1PR5, SERTAD1, SFTPA1, SIGLEC6, SNX25, SULT1A1, TCEAL7, TCF4, TNS3, TRIM71, VGLL3, ZFP36, ZMYND15

Column: jtd-18-9-1028-supplementary.pdf-40-TSPAN12
Genes (46): AADAC, AQP9, ARHGAP29, B3GALNT1, C11orf97, C1QB, CCDC102B, CCDC81, CCN2, CD244, CPAMD8, DAB2IP, DCN, DUSP1, ETS1, EVI2B, FAM181A, GABARAPL1, HECW2, IL6, INSIG1, IRX1, LPCAT3, LRRC4B, LST1, LTC4S, MAP3K8, MAP6, MATN3, MCC, MNDA, MYO1B, NCKAP1L, NDNF, NFASC, PALD1, PIK3R5, PLA2G3, RAB8B, RASSF2, RASSF8, SEMA3B, SIRPA, SLCO2B1, STAC3, TPSAB1

Column: jtd-18-9-1028-supplementary.pdf-41-PIK3IP1
Genes (46): AK1, ANKRD66, ANO6, AQP1, ARRDC4, CADM1, CCL24, CNN1, CNR1, COLGALT2, CORO1C, CXCL16, DDO, DIAPH2, EMP1, F2RL3, FAR2, FAT4, GATA5, GNGT2, IL18R1, JAM3, KANK4, KLF10, KLRF1, LIMD1, LNX2, MID1IP1, MYLK, NXPE3, P2RX1, PARD6B, PDPN, PKDCC, RDX, RIMS4, RORA, SEC14L1, SELE, SFTPA2, SIK2, TBC1D4, THEMIS2, TNNI2, WWTR1, ZCCHC24

Column: jtd-18-9-1028-supplementary.pdf-42-LRCH2
Genes (46): ADCY9, ALPP, APBB2, ARHGAP25, ARHGAP30, ARMCX1, C11orf21, C7, CCN1, CELF2, CHI3L2, COL13A1, DAB2, DRC5, ECM2, EHD2, EMILIN2, ETV5, FAM216B, GAB2, GPR65, HAS1, HCK, HPGDS, IFNGR1, ITGAL, LAMB2, MAGI1, NFAM1, OTULINL, PARD3B, PLAGL1, PODXL, PRELP, PXDC1, RASGRP2, REPS2, SIRPB2, THRA, TIPE3, TMEM164, TMSB15A, VASH1, VSTM4, WNT9A, ZNF331

Column: jtd-18-9-1028-supplementary.pdf-43-CES1
Genes (46): AMIGO1, ANXA8, ATF3, C19orf38, C1orf21, CABCOCO1, CD300E, CFAP107, CFAP58, CPA3, CXCL12, CXCL2, DHCR24, DIPK2A, ELMO1, EMP3, FAM180A, FCER1G, FHDC1, FOXF2, GBP4, GRAMD2A, GUCA2A, HCAR2, ID3, IL1A, KCNAB2, KCNJ15, KLF15, NCF1, NHLRC4, PLEKHH2, SCARF1, SDC2, SEC14L4, SGCB, SH2B3, SLA, SMARCA2, SPMIP6, STARD4, SYNE1, TBC1D2, TMEM178A, TUBA1A, UACA

Column: jtd-18-9-1028-supplementary.pdf-44-FAM184A
Genes (45): ADGRD1, AKT3, AOX1, BTG2, C6, CBFA2T3, CDKN2B, CFAP77, CWH43, CX3CR1, CYP2F1, DAPK1, DCDC2, DDR2, DNAAF6, EPB41L3, EPB41L5, ETV1, FBLN1, GNG7, GSAP, HLF, LAPTM5, LRRC71, MAL, MOB3B, MRGPRF, MYO1F, PDZRN3, PRRT1B, PTGIS, RCSD1, SEMA3D, SGK1, SORT1, TEF, TEKT1, THRB, THSD4, TLCD2, TMEM212, TPSB2, TWIST2, UST, VSIG2

Column: jtd-18-9-1028-supplementary.pdf-45-NR4A1
Genes (46): AKAP13, AP1S2, APOA1, ARHGAP23, CD37, CD44, CD59, CFAP52, CNGA4, COL4A3, CSTA, DEPP1, DKK3, DOCK8, DPT, DRAM1, DTHD1, DYNLRB2, EGR1, EGR3, EYA4, FAM43A, FBXL7, FCGR3A, FMO3, FOXO1, GAS7, GCNT4, GJA1, GPRC5A, MAP1LC3C, MATK, MS4A4A, NRGN, PPP1R16B, PRF1, PTPRD, S100A4, SAMD5, SGCE, SLC16A6, SLCO4C1, SNTN, STOML3, TTC29, TUBA4B

Column: jtd-18-9-1028-supplementary.pdf-46-MORN5
Genes (46): ABCC9, ACSL4, ALDH1A1, APLN, APOC1, ATP13A4, BCL2A1, C6orf118, CASP1, CCDC68, CDKN1C, CFAP141, CFTR, CIMIP1, CTSG, CTSS, CYB5A, CYBB, DNAH9, DNAI2, DUSP8, EFNB1, ETS2, HACD1, ID2, LBH, LCP1, LIPA, LRRC25, MACROD2, MPDZ, NEDD4L, NRROS, OLFML2A, PCSK5, RGS5, RNF180, RSPH4A, SCEL, SELENBP1, SIGLEC14, SIGLEC7, SRGN, TMCC3, TMTC1, TTLL10

Column: jtd-18-9-1028-supplementary.pdf-47-ERICH3
Genes (46): ADA2, ALOX15, APOL4, AXL, C16orf54, CABLES1, CAMK2N1, CCDC170, CD53, CFAP276, CFAP65, CITED2, COL4A4, EFNB2, EFR3B, EPHB6, ERICH2, FERMT3, FOS, HSD17B13, KLRG2, LAIR1, MLC1, MMP28, NDN, NKD2, P2RX7, PDCD1LG2, PER1, PLAC8, PLBD1, PPIL6, PTPRG, PTX3, PXMP4, RERG, ROPN1L, SGMS2, SIGLEC1, SNX30, SOD3, TFRC, TMEM243, TSPAN4, VSIG10, ZMYND10

Column: jtd-18-9-1028-supplementary.pdf-48-BEX4
Genes (46): ACSL1, ACTG2, AKAP12, AKAP14, ALPL, BEX5, C22orf15, CAPSL, CDK14, CIBAR2, CSF2RB, CSF3R, DNAI3, DOK7, EFHB, ESYT3, GALNT5, GGTLC1, GPR162, IRF8, JUNB, LAMA4, LAT2, LRRC4, MAGI3, MEOX2, NHERF2, OMG, P2RY12, PDE3B, PGAP4, PLCXD3, PLXDC2, PRKCZ, PRKD1, RARRES2, SCNN1G, SLC2A3, SLCO3A1, SLPI, SPATA18, SPRY4, TIPE2, TMEM255A, WDR38, WNT2

Column: jtd-18-9-1028-supplementary.pdf-49-COBL
Genes (46): ADGRF5, AK7, ALDH1A2, AMOTL2, APLNR, APOBEC4, BHLHE41, C1QC, CACHD1, CD163, CD69, CDHR3, CFAP73, CIMIP2B, COL4A5, CXCL3, DAAM2, DCHS1, DOCK2, DST, DYDC2, FCGR1A, FGF7, FREM2, HLA-DOA, HMGCS1, ITGA10, JUN, KCNK17, LILRA2, LYPD2, LYZ, MACF1, NAP1L2, NR3C2, OASL, PLA1A, RTN4RL1, SAXO2, SIGLEC9, SLC24A3, SYP, VMO1, VWA3A, WNT11, XAGE2

Column: jtd-18-9-1028-supplementary.pdf-50-PTAFR
Genes (46): ABLIM1, ANK3, ATP10A, AXIN2, CCDC60, CD4, CHPT1, CLIC2, CMKLR1, CTSH, DNAI1, ECT2L, EGFL7, FAXDC2, FBN3, GPD1L, HEY1, HGF, HLA-DPA1, HLA-DRA, HLA-DRB1, HSD11B1, IFT57, IL1B, LAMA3, LRP1, LRRC46, MGP, MT1A, NKG7, PALM, PDZD4, PKIA, RAPGEF5, RGN, RGS16, RSPH9, SASH3, SCD, SHE, SOCS3, TGFB2, TXNIP, UNC13D, USP44, VWA3B

Column: jtd-18-9-1028-supplementary.pdf-51-TYRP1
Genes (46): AIF1, ALDH3B1, APOBEC3A, C2, CACNG6, CDHR4, CFAP90, CTSW, DMBT1, DRC1, DRC11, EDNRA, EGFL6, ENPP2, FCER1A, FSTL3, GSTA4, HIF3A, HLA-DPB1, HLA-DRB5, ID1, IGFALS, IL6R, IRX2, KCNA3, LRRN4, MAOA, MS4A8, MT-ND6, NCALD, P2RY13, PRSS12, PTN, PTPRC, RASL11A, RBP7, SCARA3, SLFN11, SNX10, SPNS2, TGM2, TMEM125, TMEM35A, TSC22D3, UNC13B, ZBBX

Column: jtd-18-9-1028-supplementary.pdf-52-BMP5
Genes (46): ATP8A1, BEX1, BMP6, C4BPA, CACNG4, CCDC8, CCR1, CEBPA, CFAP144, CFAP43, CHST9, CNTN1, CPVL, DNAAF1, ENKUR, FGF18, FYB2, GAS2L2, HMGCS2, IFIT2, IFIT3, IRAK3, ITGAM, KLK10, LDLRAD1, MAB21L4, MPEG1, MUCL3, NINJ2, NTM, PGC, PLPPR3, PTPN13, RASSF9, RHOBTB2, RNASE1, RRAD, RSPH1, S100A8, SCGB3A2, SPAG6, TEKT2, TREM1, VNN2, VTN, ZNF704

Column: jtd-18-9-1028-supplementary.pdf-53-CFAP53
Genes (46): BAALC, CAPN9, CCDC17, CCL2, CD274, CD74, CIMAP3, CLEC10A, CX3CL1, DAW1, FOLR1, GZMH, HLA-DQA1, JPH1, KDR, KNDC1, LRRC10B, LTBP2, MUC15, OLFM1, PHYHD1, PLAAT5, PLCB4, PLEK, PLN, PPARGC1A, PPP1R14C, PRDM16, RCAN2, RGS2, RNF128, ROS1, SCGB3A1, SCNN1B, SEMA3E, SFTPB, SLC22A3, SLC40A1, SLC47A1, SPEF1, SPON1, STMND1, SULT2B1, TIPARP, TMEM213, TRPC6

Column: jtd-18-9-1028-supplementary.pdf-54-ARNT2
Genes (45): ALOX15B, ANPEP, ANXA1, APOH, C16orf89, C1orf116, CAPS, CCL18, CCL21, CHIA, CLU, CPM, CST6, CXCL5, EDIL3, ELF5, ELN, FAM81B, FOXA2, HLA-DQB1, HOPX, HPGD, ICAM1, ICAM5, IRX6, KCNQ1, KLK11, LRP2, NAPSA, NR0B2, NR4A2, PIGR, PTPRN2, SCTR, SDR16C5, SERPINA1, SFRP1, SHISA2, SLC34A2, SLC5A1, SLC5A8, SLC6A20, STEAP4, TMPRSS2, VGLL1

Column: jtd-18-9-1028-supplementary.pdf-55-GRP
Genes (10): AGR3, BMP3, CFAP95, FGFR3, GGT6, HP, KLK7, PEG10, PLA2G2A, PTGS2
